Paper: PMC12835543 (part 2 of 2)
Gene lists read by software from the paper's tables and supplementary files (Rummagene). Names were converted to human gene symbols, whatever the organism studied; row order is not kept.

Column: JCSM-17-e70197-s001.xlsx-Table_S19-Table_S19_The_cross-tissue_TWAS_analyses_results_of_muscle_weakness_EWGSOP_through_UTMOST; JCSM-17-e70197-s001.xlsx-Table_S20-Table_S20_The_cross-tissue_TWAS_analyses_results_of_muscle_weakness_FNIH_through_UTMOST
Genes (2250): TACC3 EIF2B4 FAM178B IL37 ITGB6 TOMM22 PACRGL MC2R GABRB1 GMPPA SH3D19 TMEM182 MYL12BP2 PARVG AP1AR CDH2 PIGN TMEM177 TPO PFN4 ARPC2 TMEM150C SMC6 KLF7 ACOX3 TTN TRAPPC11 MN1 ADA2 SMARCAL1 ATP5MC3 EML6 SAG NAA15 SLC30A6 MND1 MRPL35 TNIP2 LRRTM1 APBB2 ARL6IP6 DGUOK LDLRAD4 TFIP11 ANKRD29 CLDN24 GPC1 SERPINB5 TRIB2 RASSF6 DHX57 SCN3A DCC SMARCAD1 NBAS DNAJC10 SPCS3 TBC1D19 NDNF MC4R C18orf54 HMGB2 WDFY3 MIEF1 MAML3 PRKD3 GGTLC2 ADH4 VPS54 FREM3 MGAT4A NPNT RTL10 SPMIP2 KRCC1 SLC8A1 PTRHD1 SMAD7 DBI CAMKMT MIOX MIB1 ASB1 KRTCAP3 POLR2F GNPDA2 SUN2 TMEM18 ESPNL SYN3 TDRD15 FRG2 TMEM192 SATB2 ANK2 UXS1 USP37 SPATA18 C1QL2 ELF2 TTLL4 SP110 PID1 PRR14L AUP1 MAN2B2 TTC31 CATSPERT PPIG EREG CERKL ANKRD12 MRPL40 CROCC2 TRIM60 GGT5 ZNF732 AOX1 SCARB2 CRKL GLB1L TMBIM1 ELMOD3 UGT2B28 SGSM1 PTPN2 GSTCD SPAG16 CCDC158 RAB1A STAT1 FAT1 GCG JADE1 PELI1 NT5DC4 UGGT1 TSPYL6 ZC3H6 TMEM185B PCBP1 DAW1 HOXD4 TMEM131 KANSL1L NAGA BOK C4orf46 METTL4 NKX6-1 ABRAXAS1 SLC1A4 CTAGE1 SOX11 RAP1GDS1 DGCR6 MRFAP1 ECEL1 NRP2 LRP1B ANKRD50 TXN2 ESS2 USP46 LRPPRC DENND6B SH3BP4 SFI1 TOP3B NEIL3 TRIM54 TXK HES6 TNP1 PHF21B METTL14 CCDC74A RBFA RHOB SNX25 TKTL2 TUBB6 MSH2 TIGD4 SLC40A1 SRBD1 PTPN13 SMC1B MAEA SMAD2 MPP4 IHH SGSM3 IDH1 COLEC12 NOTO GTPBP1 EXOC6B PGAP1 UGT8 PCDH18 GTSE1 SH3RF1 MAP3K20 ANKRD39 ENOPH1 EXOC1 CYP2D6 EIF2AK2 KCNK3 IKZF2 KIF5C MEPE XPO1 FAM161A WDCP MEIS1 ADH1C TAB1 SIRAL2 STATH TSN GUCY1A1 NEUROD1 SLC25A12 LRBA BZW1 GYPE FSIP2 CALM2 NAT8 NDUFV2 CXCL2 PNPLA5 SLC4A5 SELENOI SH3TC1 KIT ITPRID2 NSUN7 SCN2A IL36A FGFBP2 TTC7A RAB17 HERC6 SETD7 TTLL12 SIX3 RNPEPL1 SDC1 ERMN NEURL3 MGAT4D DCAF17 PCDH10 HS3ST1 TADA2B DAPP1 RMDN2 ATP8B1 DUSP28 MFSD2B OSBP2 MTNR1A GEN1 TMEM175 SCD5 FARP2 ZAR1 SLC67A2 SANBR KLHL5 UBE2F ALPK1 FSTL5 KLHL23 CRMP1 ACTR3 UPP2 HNRNPLL MYO5B STAMBP FECH WDR33 WWC2 S100P LPIN1 ALS2 STX18 RBKS PDS5A ZFP36L2 GNLY GRIA2 SLC16A14 TIA1 SLC30A9 CABP7 SPARCL1 NPY1R DOCK10 SERPINB7 RNF149 YES1 PLCL1 ATP9B FBXO8 ANXA4 PLEK CAVIN2 BCL2L11 GABRA2 TTC32 SLC10A4 UNC5C NDUFAF7 RNF25 TMEM165 STAM2 HELQ ORC4 RPRM KIAA0930 MCEE COPS8 SMR3B SERPINB3 SPINK2 L3MBTL2 SLC23A3 ZNF521 ADRA2C SRP72 SNORC ABCB11 VSNL1 MYL1 MRPL1 COL25A1 MERTK CCDC121 GBX2 SERPINB4 KDR PCGF1 CFLAR DRD5 TANK APOB RPL17 CNNM3 HMX1 ATG9A RGL4 PRDM5 CPS1 DYM EXOSC9 ZRANB3 IL36RN LYG1 ARK2C OSBPL6 LIPG ZC3H8 HORMAD2 HOXD8 TMPRSS11E FRAS1 LRRC74B BARD1 CXCL11 HADHB CEP192 TUBA3E SOWAHC HPCAL1 CASP8 SLC5A4 PDE1A DNAH6 TYMP WIPF1 PLA2G12A ADH1B CFAP65 OTOF H1-0 THAP4 ZBED11 IL38 CCDC138 GRAMD4 TMEM178A CXXC1 WDR12 FZD7 KLHL30 MICALL1 MTERF4 DYNC2LI1 KCNJ13 CEBPZ MTCL1 EPHA4 STAP1 NPTXR FAHD2A ABCG8 FAM13A BIN1 TNFRSF11A TMSB10 WDR75 LYPD6 SCLT1 SUPT7L STK16 PPIL2 DTYMK LRP2BP TCF20 SLC39A8 CCDC116 ATG4B BABAM2 SERPINB12 PPM1F PDHA2 EDAR PITPNB DNPEP ADAM29 SBF1 DNAJC5G NAP1L5 CCDC117 VIL1 SULT1B1 TFPI FAHD2B MTMR3 SH3BP1 DNAJC27 CELSR1 CHST9 GYPA RHOQ MXD1 YIPF4 CYP4V2 RETREG2 NICOL1 ATAD2B PAX3 CTDSP1 NOA1 OCIAD1 SMAD4 CYP20A1 ELOA2 NIPSNAP1 NTSR2 TIMM21 QRFPR KCNJ3 SLAIN2 CNDP1 PAPOLG SCN7A KCTD17 SFRP2 AMER3 LRRC75B ASB3 INPP1 SP3 PRKAG3 CELF4 STARD7 OSM CENPC FOXRED2 ZNF516 TFCP2L1 RNF150 CAPN14 CHRNA1 GSTT2 ANKRD36B LRATD1 PF4 HMSD EDNRA RGS12 METTL8 GRAP2 ZNF385B VAMP5 MITD1 MB FNIP2 C1QTNF6 SLC26A1 PMS1 MAP4K3 ZDHHC8 RHOH CECR2 HDHD2 NOL4 MAPK12 APOL6 NMS STRADB SERHL2 CENPO CDKL4 IL18RAP CFI ANKRD23 RPIA CRYBA2 EIF3D NAAA CRYGD MFSD8 MSX1 CYB5A GBA3 EGF GPR75 PPP1CB LIN54 SMYD1 COL5A2 TLR2 RRP7A KLHL22 MED15 HSPD1 ZNF396 SIGLEC15 CRYGA PSMA8 SPRY1 CFAP210 CARD10 SEZ6L LGALS1 CNTNAP5 PTGR3 EFHD1 PLA2G6 MMRN1 ANXA5 ELAC1 SMTN ZSWIM2 ACADL DPY30 SCFD2 DERL3 HPS4 DCAF16 LSM6 ACSL1 SLC9A4 GCAT HOXD10 AFP HPF1 ZNF397 ZNF513 HTRA2 SCN9A COQ2 WDR1 JAKMIP1 DNAJB7 BOD1L2 RNF175 DNAJB14 CXCL10 BMP3 CXCR2 PRMT9 UFD1 LEF1 RMC1 AGBL5 CABYR TMPRSS11B SMPD4 TMEM214 ARHGAP28 XRCC5 ACP1 SF3A1 GAL3ST2 MTX2 CORIN PDGFC RTKN LCORL HNRNPA3 ZNF514 FRZB TSLIG3A OCIAD2 ASB5 INTU IFT172 CCDC141 FAM228A SUCLG1 IAH1 COL4A4 MRPL19 TMEM154 TRIM61 CEP44 CFAP299 ACVR1C PIK3C3 HPGD NDUFS1 SULT1C2 LHCGR POTEJ RAB36 UCN LIMK2 MOB1A MTLN HNMT CIMIP5 INPP4B ARAP2 TUBA8 CWH43 NYAP2 HOXD3 GPBAR1 NEK1 MSANTD1 CUL3 TMEM127 QTMAN CYTH4 RGPD2 PKDCC ACVR2A CARF NDUFB3 HSPE1 RAB31 CRIM1 HS6ST1 MOGS SH3BP2 PDIA6 KLHL2 TSPO NAF1 DDIT4L HTR2B SELENOM MTHFD2L NEUROG2 RTTN SEH1L RIMBP3C LRRTM4 UFSP2 IMPACT APOL1 ADH1A DDX1 PARM1 TSHZ1 TIMP3 SLC25A4 WDR17 SERPINB2 TRMT2A PDCL2 FHL2 CAPN10 GGA1 ZEB2 RSAD2 UPK3A MYO7B STK39 ANAPC4 NIPAL1 EML4 POMC SNX17 DUSP11 CNRIP1 GCKR NMU SLC25A1 FGF2 CLRN2 NXPH2 ARSA VAX2 ACTG2 LYG2 DMC1 PLXNB2 HDAC4 NPHP1 CXCL1 CLUL1 EVC POU4F2 IMP4 FOXN2 ME2 GCFC2 KCNG3 ADI1 RBPJ STPG2 AIMP1 RNF152 NUCLEOLIN OST4 FGB MPV17 COMMD1 PIK3IP1 GIGYF2 PNO1 GK3 POU3F3 EPGN LDAH UQCR10 ACTR1B ZFYVE28 AADAT HYCC2 SMIM31 ABCA12 POTEF MZT2B MEI1 PRKCE SLC5A7 IL21 ZCCHC2 ACAA2 TYMS CCNG2 LZTR1 ZNF519 NCAPH2 INPP5D CACNG2 HTT NOP14 MAPK4 ODAM TTC38 CSDC2 CFAP184 RNF4 GABRG1 BBS12 RNF144A PIGG POLR1A PLB1 NMI CAMK2D NEFH KCNF1 OTX1 CTDP1 MAT2A FAM228B BID TXNDC9 PGM2 PMAIP1 KCMF1 HAUS1 RIF1 CSN2 NCAPH MFSD6 ANKAR CCDC68 METTL21A DPYSL5 GRID2 MAPK11 CLHC1 CYP1B1 CYTL1 LTBP1 CLNK PACSIN2 PDCD1 HDHD5 ENTHD1 SMYD5 ACTR2 BEND4 SLC9B2 PPM1B POLDIP3 POTEE RRH MGST2 ATP6V1B1 MAP9 DOK1 PGCKA1 BST1 NCKAP1 COX18 PLK4 ACVR1 ALG12 NCK2 ARHGAP24 SEC24B GRSF1 DDX18 GALNT13 KIAA2012 DAPL1 GALNT3 SMDT1 IGFBP5 CENPU MAP2 DCAF5 ZNF407 SALL3 CDH19 PCYOX1 GLS CREG2 CXCL9 WFS1 RBFOX2 PCDH7 NR4A2 NF2 FZD5 ZAP70 FAM47E GATB RFC1 EN1 POTEC DCAF4L1 ARHGEF4 ELOVL6 G3BP2 ICA1L RPL31 ANKRD30B AFF1 CYP27C1 PSMD1 CATIP HAAO PIKFYVE ACOXL EMX1 MYT1L GRB14 SLC10A7 C4orf50 TGFA TRABD2A FRYL KLF11 CIDEA ADD2 TACR1 THOC1 DCK MPPE1 CNOT6L HECW2 LANCL1 USP39 ADGRA3 ING5 FASTKD1 SPR POLR2B UNC50 COX7B2 IRF2 TMEM144 PDCL3 REST SLC25A18 SIX2 ANTXR2 TRPC3 USP14 EPB41L5 ANXA3 USO1 ABCE1 FBXW7 BMPR1B ZNRF3 TRAPPC12 GPR35 AKAIN1 CTLA4 LCLAT1 LDB2 LOC102724197 ADH6 PDE6D UTP3 FANCL GORASP2 TBX1 RXFP1 AGFG1 GPR17 LNX1 DLX1 METTL5 SPP2 MLPH HOXD11 PRSS12 SP140 HIC2 PDK1 ZNF827 GCA NCOA1 COLEC11 WDR19 ARL4C RTCB TUBA4A BCR GLRA3 ITSN2 C2orf80 FTCDNL1 SLC49A3 INHA SOS1 RAPH1 KCTD18 SMIM21 FOXD4L1 NDUFA6 ZNF280A IGFBP7 SEC24D SLC35F5 CD8A PKD2 SEC14L4 CPLX4 LRIT3 FHIP1A DPP4 MYOM1 CCDC110 SPOCK3 ZNF74 RPL37A ZNF518B TIGD1 VWC2L PLEKHH2 CFC1 BCL2L13 KLHL14 CPLX1 ING2 PTPN4 CYRIA LRAT CDPF1 ANAPC10 CDK5R2 TMEM131L LOXHD1 GPN1 MARCO MEX3C TUBB8B CAB39 GSX2 AQP4 PLAC8 MOGAT1 RNASEH1 PPP3R1 R3HDM1 CHRND FIP1L1 EHD3 PALLD SULT6B1 RNMT SERPINE2 SNED1 DQX1 E2F6 CHMP3 GPR39 TRIP12 GKN2 MMADHC GPM6A TTC39C CASP3 FIGN HOXD9 ZNF24 PRR30 GAR1 SULT1C3 NFU1 ANKRD54 CIMIP6 LGALSL NIF3L1 NAA11 SLC35G4 ZNF142 PDE5A FABP1 ENPP6 AIFM3 ATRAID EFEMP1 LRP2 TTC29 TMEM191C TNRC6B CCKAR NAGK NGEF ARHGAP25 TXNL4A PSME4 CXCR1 MPPED1 ASIC4 APELA ASAP2 TLR6 VRK2 PPP4R1 RETSAT UGT2B17 LMF2 SKA1 NDST4 ORMDL1 VEGFC ZDBF2 RCHY1 HSD17B11 TMEM163 LRRC66 MTIF2 ABHD18 SLC2A9 GPR78 RBMS1 IGFBP2 NEDD4L RESP18 BIK ENAM CXCL8 PES1 EHBP1 TXNRD2 TRIOBP BPIFC NSD2 NKX1-1 FBXO15 SNRPD3 PPP1R21 FAM53A SPRED2 CCDC149 TRIML2 GUCY1B1 IFT54 FAM117B CDKL2 FGF5 GALNT14 ZNF70 RPL34 FGFRL1 CLASP1 TOGARAM2 TMEM237 LETM1 NDUFA10 SLC75A1 PXDN LCT CRYGB ATP5ME NEB AGPS TLR10 SULT1E1 ADAMTS3 KYNU ZBTB7C FOSL2 PRSS48 RASL11B KHK C1D BANK1 SEMA4F ARMC9 PRODH DIPK1C FN1 ERVMER34-1 COL4A3 POLN SACK1F CHPF C2orf69 ENPEP FBXO41 CCNA2 SP140L ANO7 SCTR MALL MAL HIBCH CHKB FAM110C PAQR3 MTA3 RPE RBM46 LYPD1 M1AP ATP5F1A TMEM87B BCL11A UGT2B10 MYO3B GGCX CDKN2AIP IL2 GREB1 ACSL3 PIWIL3 COL6A3 TGIF1 PRDM8 COL3A1 PHOSPHO2 MXD4 NOSTRIN SLC16A8 TMEM150A MYL5 PPM1G DSEL SPTBN1 SHISAL1 PYURF SLC35F6 FBXO7 MAD2L1 KCNIP3 PICK1 PHOX2B PDE11A BBS5 TMEM184C KDM3A NCF4 TYW5 LYAR LNPK AGA PUM2 VAPA TMPRSS11A TUBA3D PEX26 ROCK1 POLR1B RBX1 ITGA4 TRABD LGALS2 D2HGDH ARK2N CPZ SNAP29 PPA2 PPEF2 PNPLA3 RFX8 NFKB1 RHBDD1 THSD7B SPATA3 NKX3-2 IL36B USP53 NFXL1 PPBP IL1B GALR1 GPRIN3 SHISA3 SCUBE1 RPS7 IL17REL RAB12 KDELR3 CCBE1 TET3 RTP5 XDH ELFN2 ATP10D GRK3 MC5R CNNM4 MEMO1 TLX2 ITGA6 ODC1 YIPF7 RABL2B CFAP97 NMUR1 KLF3 GAB1 OR6B2 HPGDS BLOC1S4 GABRA4 LIPT1 COA5 DUSP18 SLC2A11 TNFAIP6 CSNK1E MSH6 CTNNA2 YPEL5 SMARCB1 TEX261 CPE ETAA1 ATIC TMPRSS6 SHROOM3 FGFR3 EFR3B PPAT KIAA1328 SMIM14 MRPS9 CEP135 CHN1 NPFFR2 CCSER1 NPPC RBM44 AFAP1 RMND5A PCARE CYTIP TGFBRAP1 KCNK12 PECR LIAS CABIN1 ROCK2 IDUA HTN1 PAPSS1 GPR155 PF4V1 IL17RA MUC7 N4BP2 PUS10 SPC25 L3MBTL4 CCDC134 MOV10L1 NSG1 LPIN2 NFE2L2 CMKLR2 KLB ARLN ORC2 ALPP FASTKD2 CCDC142 SOCS5 ANXA10 NUDT9 SMARCA5 ADH7 NUP54 INSIG2 DPP10 CCL20 CALCRL ANKRD30BL PATZ1 GYPC G6PC2 RND3 XPNPEP3 SNTG2 PANX2 SYCE3 PDLIM5 CABS1 CIB4 MATN3 TRMT61B TRAPPC8 NPC1 TRMT10A TTC21B ZSCAN30 SRD5A3 PRIMPOL CSN1S1 HJURP ANTXR1 SLC4A10 ITGB1BP1 FNDC4 SELENOO SCG2 CYP2D7 CFC1B BMP2K TRIML1 MAP3K19 UBE2L3 GLRB DGKD TBC1D14 KCNS3 ARID5A SMR3A MZT2A COX7A2L SEMA4C NT5C1B RPS27A P2RX6 SCRN3 PLRG1 SLC19A3 CD8B ADAM17 ASXL2 CYP27A1 PIGF GAS2L1 HTN3 KLHL8 ZC3H15 CLOCK MAPRE2 HSPA4L TMEM129 SLC66A3 FAM114A1 CCNI GAK CHAC2 SERPIND1 SCN1A COQ10B TSPAN5 GNB1L DHFR PROKR1 KIAA0232 PSAPL1 FBXO36 MRPL53 CRIPT RTN4 ADAD1 DNAL4 ZBTB49 AFG2A UVSSA HERC3 IRS1 SFXN5 POLI TAPT1 CDS1 IL18R1 ATL2 FAT4 WDSUB1 CCDC93 CLGN RAD51AP2 NRXN1 SLC39A10 TEC RASL10A NETO1 SERTAD2 AQP12A SP9 MOB4 BOD1L1 CENPA NUP35 PLEKHA3 LY75 SPHKAP SPATA31H1 SGO2 KIDINS220 FMNL2 CAPN13 TCF23 MALT1 CRYBB3 PRKG2 ETNPPL ST8SIA5 CASP6 GEMIN6 TPRKB DCDC2C ARHGAP15 C22orf42 OTOS ZNF638 PLGLB2 RGPD3 LARP7 FKBP7 FAP HGFAC AAMP CWC22 SLC20A1 BMP10 ACYP2 KLHL29 CPSF3 ST3GAL5 THOC5 PSD4 ABCG5 CHST10 RAB3GAP1 SOD3 C18orf63 STK11IP EPHA5 BAZ2B MSTN CXXC4 TLR3 AAK1 TIFA ZCCHC4 ODAPH ADCY3 MRPL44 TET2 DYNAP GRXCR1 EWSR1 ITM2C SNRPG SNU13 CIMIP2C MMAA LAMTOR3 CIMAP1B ST6GAL2 REL GGT1 SGMS2 OTOP1 GRK4 SF3B1 FAM171B LMAN1 ATP8A1 CYS1 MDH1 FAM149A TMEM184B CENPM ZFAND2B CNPPD1 CNOT9 NRBP1 TTC27 HEATR5B TEX44 RASD2 HAUS3 TM4SF20 POLE4 TSGA10 MAFF WDR35 ANKZF1 LRRC30 TNFRSF13C MCM6 TOB2 RASGEF1B SPATS2L EEF1B2 LMAN2L THAP6 INO80C WDR7 FAM124B ADH5 EIF2AK3 CXCL3 TP53I3 MDH1B DNAH7 MRFAP1L1 FAM184B NWD2 ISX ALB PIAS2 REV1 CRYGC CXCL5 SCOC TRIM2 ATF2 METAP1D BCL2 LIMS1 IL2RB DGCR2 WNT6 MTTP ALLC CCT7 TRMT44 CAPG SLC5A6 ANKMY1 SKOR2 KCNH7 RPL3 AMMECR1L UNC80 C1GALT1C1L AQP12B GAD1 HSCB CCDC102B PJVK SPP1 TNS1 HADH HOPX DRICH1 DDX60L TTLL8 LAMA3 XBP1 LIMCH1 MOB1B HERC5 APLF PARD3B MED28 SLC11A1 PREB ASB18 H2AZ1 B3GNT7 ZNF804A CPT1B SMIM45 QDPR SPDYA TRAK2 ANKRD17 RNF181 SMIM43 SP100 SLC5A1 SNCA ASTL CFAP36 C2orf66 NPY2R MRPS5 TMEM156 RPS3A COPS7B MRTFA IL15 SLC25A31 FABP2 MCM5 MREG PAX8 SCLY GAREM2 FIGLA PPARGC1A UGT2B11 SLIT2 PSTPIP2 UGT2A3 ATP6V1C2 SNRNP200 TMPRSS11F ANKRD44 PI4K2B DTHD1 FBXL5 DRG1 GUF1 IL1RN UBXN4 TMEM37 CMPK2 UGT2B15 PTPRM VPREB1 LRPAP1 UBE2E3 MAIP1 EVA1A POLR2D HELT NEU2 CYBRD1 MCFD2 CPO MBOAT2 STBD1 SLC25A17 WDR43 UBR3 FLACC1 INO80D C2orf68 DGKQ MFNG GPR55 TCF7L1 CSF2RB RASGRP3 REG1A TBC1D9 SCRG1 ABCB6 GUCD1 CTBP1 PREPL PTCD3 ZNF141 PTPN18 MGARP CRELD2 CHCHD5 RNF212 MYL12A PPP6R2 PAIP2B TNIP3 DYSF PCGF3 C2orf76 PDLIM3 FKBP1B CEBPZOS NUP50 PARD6G IGL ERICH2 ADGRL3 CLTCL1 SAMM50 DCTN1 PPARA AMBN ARSJ MYO18B EIF5B NHEJ1 PHETA2 RALB ABI2 ANKRD36C GNRHR IFIH1 CLCN3 REG1B ARL5A C1QTNF7 INHBB CDH20 VAMP8 RALBP1 COPS9 DES PIM3 UBE2D3 LAPTM4A FBXO11 DDX17 QPCT ICOS MBP POTEI CERS6 MYH9 BCS1L DUSP19 TMPRSS11D SLC9A2 SLC4A1AP YWHAQ SLC38A11 RNF185 SMCHD1 UGT2B7 RHBDD3 C4orf51 EFCAB6 COMT TLK1 NDST3 CCNT2 CBY1 EPCAM CAD PEX13 STEAP3 CSRNP3 EPAS1 HDLBP KCNG2 GLI2 JCHAIN SSB CIMIP4 KCTD8 TMEM247 AP1B1 CLIP4 KIF3C ATOH8 C2orf92 THUMPD2 VWA3B CFAP99 AGXT WNT7B TMEM128 RSPH14 COBLL1 EIF4ENIF1 CXCR4 C22orf15 INO80B LYPD6B IL36G OLA1 WDPCP RTN4R RAPGEF2 ALPI PLA2R1 RGPD8 RPL9 BOLL RELL1 PPM1K RNF215 TIMCC SERPINB13 STK32B ARHGEF38 GULP1 LGI2 PLGLB1 FBLN7 CBX6 WDFY1 NAB1 ERLEC1 SPECC1L SAP130 C22orf31 NBEAL1 SH3YL1 ACMSD EMID1 ST13 DHRS9 SEC14L3 C18orf32 EIF4E2 LHFPL7 RAB10 RUFY4 ARHGAP10 HADHA METAP1 AMTN CACNB4 LARP1B TACR3 RIT2 ERCC3 SLC9B1 STOX2 TMEFF2 HHIP CRYBB1 UCHL1 NOCT CPEB2 PNPT1 CENPE BBS7 PSMD14 ECRG4 FAM241A SOWAHB CC2D2A CCT4 TMEM17 MMP11 CCDC150 MSGN1 SLC7A4 FAM227A ART3 RAB6C SGPP2 SAP30 MBD5 DNER APOBEC3B MCAT THAP9 UGT1A6 SULT1C4 SESTD1 CBR4 SNRPD1 TBCK TTC28 KCNE4 CD207 ITPRIPL1 RAMP1 MAPK1 EGR4 ADD1 FEV TTL JOSD1 F11 CFAP221 PER2 UBE2K PROM2 FBLN1 FAM168B ALPG FDCSP RGPD4 UBA6 C2orf42 GALNTL6 WBP2NL PRR27 PITX2 DSG4 ADGRF3 KCNJ4 TGOLN2 ALPK2 GREB1L C4orf33 ERBB4 SLC7A11 NEMP2 MAP4K4 TIGD2 TMEM33 KLKB1 C4orf36 KATNAL2 NEU4 UGDH PRPF40A KCNIP4 CIAO1 PGRMC2 ZFP42 PROM1 ZNF721 TLR1 ABCG2 LOXL3 SLC4A4 NOP58 HOXD12 PDGFRA IFT70A CKAP2L PTH2R UCP1 REG3G MYOZ2 CASP10 GCC2 SLC3A1 PPP2R2C UGT2B4 CEP68 DRC1 FSHR PARVB PVALB MROH2A IL1A CGREF1 KREMEN1 UBXN2A APCDD1 MAPRE3 ARFIP1 MFF USP40 MYO1B HAND2 SLC4A3 RAPGEF4 GPD2 SPON2 SDAD1 MAPK8IP2 TRPM8 SPMAP2L CRYBA4 CYB5R3 BDH2 DCLK2 CD38 USP18 KIAA1671 B3GNT2 MCUB ACKR3 KANSL3 DRC11 RAB11FIP5 PDGFB GC USP38 UPB1 ITGAV NR3C2 EIF3L MFAP3L CHRNG CYP2U1 CACNA1I AP1S3 KIF1A SEC14L2 NPY5R SREBF2 EPB41L3 C4orf17 NCKAP5 SERPINB8 XRCC6 SLBP B3GALT1 CNGA3 AFF3 GALM NLRC4 SUMO1 BTC ATOH1 ASCC2 MRPL30 SNRNP27 BOLA3 HPSE GFPT1 CLEC4F APOBEC3H ATG16L1 HS1BP3 IL36R INPP4A STON1-GTF2A1L TANC1 PRR5 ETFDH EIF4E NELFA GRHL1 DNAJB2 MAB21L4 ASPNAT RAB28 EVX2 STK36 TEF DDT CD28 SLC35E4 DCHS2 DSG2 TANGO2 RBM45 CISD2 RGPD1 INPP5J DTNB RTL6 HK2 NPAS2 TAF1B SGCB TMEM200C GTF3C3 EP300 DMP1 CEP76 PLCD4 HOXD1 DCTD SERPINB11 CCDC74B SF3B6 WNT10A THNSL2 LONRF2 HNRNPD TOM1 ADAM23 ST8SIA3 FEZ2 LAP3 RNF125 DYNC1I2 CHEK2 FGFBP1 DLGAP1 CDK15 HSBP1L1 CDCA7 UGP2 CSN3 FHDC1 FRG1 SLC14A1 OBSL1 STK17B EPC2 EMCN OXER1 CCDC178 ARL9 ZGRF1 PASK REG3A IMMT EMILIN1 BMPR2 ZNF532 GPATCH11 PROC C2orf78 FAM193A MANBA ASNSD1 GSC2 MPHOSPH10 DKK2 CLDN5 EIPR1 TTLL1 TBC1D8 PTMA MGAT5 ALK TCF4 CCDC148 AFM CHMP1B TXNDC2 PPP3CA TSLIG2 PRADC1 XIRP2 YPEL1 MAPK10 INTS12 PKP4 DDX60 SEC14L6 RUFY3 IWS1 SEC11C EPG5 SEL1L3 WDR54 BLTP1 IL33R ANKRD37 SYNGR1 SH2D6 DOK6 PHLPP1 GK2 RBM43 TBC1D1 SORCS2 ZNG1B AKAP19 SMAD1 PIEZO2 TDO2 CNOT11 PPID MRPS18C CNGA1 NOL10 GPAT2 CLK1 NDUFC1 AASDH NDC80 HMOX1 RABL2A SPEG STARD6 LIMS2 IBSP FGG VIT APOL4 NUDT6 CBX7 SP5 GALNT5 CFAP53 PDE6B THAP7 CHRNA9 RAB27B AGAP1 GPR148 HSD17B13 STK25 NABP1 LAMA1 GRPEL1 GATA6 STAT4 HNRNPDL PNKD C2orf72 GMCL1 PRKRA OPRPN ANKRD36 REEP1 NOAZFP TMEM121B HTRA3 TCN2 ALKAL2 GASK1B CDH7 CCDC157 CCDC85A PTPRN SUSD2 RFTN2 ERFE MAP3K2 MSMO1 DHX15 ARHGEF33 SPMIP9 PPP1R1C DEFB131A GALNT7 CCDC88A ARVCF PPP1R7 STIM2 OSTC DIS3L2 MOCOS SOCS6 PLEKHM3
